Paper: PMC12093125
Gene lists read by software from the paper's tables and supplementary files (Rummagene). Names were converted to human gene symbols, whatever the organism studied; row order is not kept.

Column: CroatMedJ_66_s012.pdf-0-Unnamed_0
Genes (9): ANPEP, CD2, CD33, CD4, CD5, CD7, CD8A, MME, OCA2
